Paper: PMC4488282
Source: Rummagene, which extracts columns of genes from supplementary tables. Genes are given as human symbols even where the study used another organism, and not in the table's order.

Column: pone.0130409.s003.docx-0-Gene; pone.0130409.s003.docx-0-Forward_primer_sequence_5_-_3
Caption: RUNX3, SFRP2-region1, SFRP2-region2, UNC5C, 3OST2, FOXL2, and the corresponding primer sequences are listed in **S1 Table**  Primer sequences.(DOCX)  Click here for additional data file
Genes (16): APBA1 APBA2 APC CACNA1G CHFR DAPK1 DCC FOXL2 KRAS MT-CO2 RASSF1 RASSF3 RASSF5 RASSF6 RUNX3 UNC5C
